Paper: PMC12180969
Gene lists read by software from the paper's tables and supplementary files (Rummagene). Names were converted to human gene symbols, whatever the organism studied; row order is not kept.

Column: main.nxml-Table_1-Gene
Genes (6): ALPI, CDH1, EZR, SI, TJP1, VIL1
